Paper: PMC10577959
Source: Rummagene, which extracts columns of genes from supplementary tables. Genes are given as human symbols even where the study used another organism, and not in the table's order.

Column: 12964_2023_Article_1284.nxml--FGFs
Caption: this review examines the involvement of FGF signaling in axon development and function (Table **2**)  FGF signaling during axon development and functionFGF2-FGF3FGF4FGF5FGF7FGFR2bFGF8FGF10FGF12FGF13FGF14FGF22FGFR1b
Genes (11): FGF4, FGF3, FGF10, FGF2, FGF14, FGF12, FGF7, FGF5, FGF22, FGF8, FGF13
